Paper: PMC10526239
Source: Rummagene, which extracts columns of genes from supplementary tables. Genes are given as human symbols even where the study used another organism, and not in the table's order.

Column: cancers-15-04622.nxml--Target_and_Molecule
Genes (6): ALK, EGFR, KRAS, MET, RET, ROS1
